Gene lists read by software from the paper's tables and supplementary files (Rummagene). Names were converted to human gene symbols, whatever the organism studied; row order is not kept.

Genes (13): BLM CCNH CRY2 INO80 POLN POLQ PRKDC RAD50 RECQL4 TDG XPA XPC ZSWIM7
Column: ijms-25-10275.nxml-Table_1-DNA_Repair_Pathway

Genes (5): ATM ERCC3 MLH1 MUTYH POLM
Column: ijms-25-10275.nxml-Table_1-Gene_a

Paper: PMC11476855
